Paper: PMC3440103
Gene lists read by software from the paper's tables and supplementary files (Rummagene). Names were converted to human gene symbols, whatever the organism studied; row order is not kept.

Column: acel0011-0234-SD7.doc-0-Transcription_factor
Caption: of genes differentially up-regulated in senescent HCEC is significantly enriched with p53 transcriptional targets (**Table S1**)
Genes (31): SMAD1 SP3 TFAP2B TFAP4 CREB1 VDR SOX4 HSF2 ETS1 PPARG MYC JUN SP1 GATA1 HSF1 EPAS1 SRF ERG REST SIM2 ZNF148 EGR1 SMAD5 HIF1A CNBP TBX2 LMX1B ARNT HSF4 ETV4 STAT5B

Column: acel0011-0234-SD8.pdf-0-Gene
Caption: expression of the same transcripts in HCEC, EK1.Br, HCA2 and WI38 (Fig. S6b and **Table S2**)
Genes (9): DPP4 DCBLD2 CXCL6 CA12 COL6A1 ABCA8 AKR1C3 CLU CXCL1

Column: acel0011-0234-SD8.pdf-1-Unnamed_2
Caption: expression of the same transcripts in HCEC, EK1.Br, HCA2 and WI38 (Fig. S6b and **Table S2**)
Genes (6): FADS2 INSIG1 EDNRA IFI27 GPM6B KCTD12

Column: acel0011-0234-SD8.pdf-2-Unnamed_2
Caption: expression of the same transcripts in HCEC, EK1.Br, HCA2 and WI38 (Fig. S6b and **Table S2**)
Genes (5): POSTN PLAT NPTX1 MSX1 LIF

Column: acel0011-0234-SD8.pdf-3-Unnamed_2
Caption: expression of the same transcripts in HCEC, EK1.Br, HCA2 and WI38 (Fig. S6b and **Table S2**)
Genes (13): RGS4 DIRAS3 CORO2B PTGER2 SLC6A15 SCD THBD PYGB TMEM35A RASSF2 DUSP6 GRP SCARA3
